Paper: PMC4202166
Gene lists read by software from the paper's tables and supplementary files (Rummagene). Names were converted to human gene symbols, whatever the organism studied; row order is not kept.

Column: oncotarget-05-7858.nxml--Gene_Symbol
Caption: We performed a similar analysis with genes identified in the DU-14**5**  Genes identified through analysis with DU-145 cells that showed significant increased methylation in Gleason score 8 vs Gleason score 6 prostate cancer tumorsACTA1TBX3HOXD3VAX1TBX15HOXD8HOXB6FOXD2
Genes (8): ACTA1 FOXD2 HOXB6 HOXD3 HOXD8 TBX15 TBX3 VAX1
